Paper: PMC10936029
Source: Rummagene, which extracts columns of genes from supplementary tables. Genes are given as human symbols even where the study used another organism, and not in the table's order.

Column: 12967_2024_5077_MOESM1_ESM.xls-Sheet1-Unnamed_1
Genes (16): AGER AIF1 APOM BTN3A3 CARD9 CFB COL11A2 ENTPD5 ERAP1 FCGR2A HP ITLN1 MICB SFTPB TAPBP VARS1
